Paper: PMC12235022
Gene lists read by software from the paper's tables and supplementary files (Rummagene). Names were converted to human gene symbols, whatever the organism studied; row order is not kept.

Column: idr-18-3257.nxml-Table_3-Top_10_in_Network_PPI_Ranked_by_Betweenness_Centrality
Genes (10): AKT1 CTNNB1 CXCR4 EP300 FN1 IL1B JUN MYD88 TLR4 TP53

Column: idr-18-3257.nxml-Table_3-Unnamed_4
Genes (10): ALB CD40 CD44 FN1 HMGB1 HSP90AA1 MYD88 TLR4 TP53 VWF

Column: idr-18-3257.nxml-Table_3-Unnamed_7
Genes (10): BECN1 HMGB1 HSP90AA1 HSPA4 IL1B MYD88 TLR1 TLR4 TP53 TRAF6
